Gene lists read by software from the paper's tables and supplementary files (Rummagene). Names were converted to human gene symbols, whatever the organism studied; row order is not kept.

Genes (1172): AADACL4 AAMDC ABCC8 ABCF2 ABHD1 ABHD5 ABL1 ACADVL ACBD6 ACKR5 ACOX1 ACSF2 ADA ADAM15 ADAM21 ADAM30 ADAMTS18 ADAMTS5 ADAMTS6 ADD3 ADGB ADGRB3 ADGRL3 ADGRL4 ADK ADNP2 ADPGK ADRB2 AGFG1 AGL AGO1 AGTPBP1 AIMP1 AJM1 AKAP9 ALAD ALDH1L1 ALKAL1 ALOX5 ALPG ALPK1 ALPP ALX4 AMTN AMZ2 ANAPC16 ANAPC5 ANKFN1 ANKRD12 ANKRD13C ANKRD17 ANKRD37 ANKRD45 ANKUB1 ANO6 AP1AR AP4S1 AP5M1 APBB1IP APOBEC1 APOLD1 APOO APPBP2 APPL2 ARB2A ARHGAP12 ARHGAP24 ARHGAP42 ARHGEF12 ARID4B ARL13A ARL15 ARL2 ARL6IP6 ARRB1 ARSG ART5 AS3MT ASCC1 ASCC3 ATAD2B ATL1 ATP2A1 ATP4A ATP6V0A4 ATP6V0E1 ATP8B4 ATP9A ATXN3 ATXN7L3 AVIL AVL9 B3GAT2 BACH1 BANF2 BAZ1B BAZ2B BBS2 BCKDHB BCL7B BCO1 BIN2 BLTP2 BLVRB BORCS6 BORCS7 BPNT2 BRD1 BRME1 BSPRY BST1 BTBD3 BTG1 C10orf88 C11orf24 C15orf61 C1QTNF7 C1orf122 C1orf141 C1orf198 C2CD4A C3orf38 C5 C6 C6orf52 C7 C8orf34 C9orf43 CA10 CA9 CACNA1C CACNA2D1 CACNG1 CACNG3 CACNG4 CALM1 CALR CAMK2D CAPN12 CAPNS1 CAPZA2 CAVIN2 CBLB CBR4 CC2D1A CCDC163 CCDC170 CCDC27 CCDC30 CCDC60 CCDC69 CCDC85A CCL3 CCL4 CCND2 CCNG2 CCSER2 CD180 CD200R1 CD244 CD300LB CD86 CDC27 CDC73 CDCP1 CDH11 CDH23 CDKL1 CELF2 CENPW CEP112 CEP76 CEP85L CEP97 CETN1 CFAP61 CFTR CHAD CHD1 CHD2 CHMP4A CHMP5 CHMP7 CHPF2 CHRNA6 CHRNB3 CHST8 CIBAR1 CIMIP2A CKS1B CLASRP CLEC18B CLEC1A CLEC4E CLEC9A CLNK CLRN2 CLRN3 CLTA CLTC CNOT8 CNTN6 CNTRL COA6 COG3 COG5 COL11A2 COL1A1 COL4A3 COPS3 COQ10B COX16 COX18 COX5A COX7A1 CPD CPE CPEB4 CPM CPSF2 CREB3 CREB3L4 CREG2 CRELD1 CRELD2 CRLF1 CRMP1 CROT CSF1R CSGALNACT1 CTDNEP1 CTF1 CTNNB1 CTSB CWC27 CX3CR1 CXorf58 CYP17A1 CYP27B1 CYP3A43 CYYR1 DACH2 DAO DAZAP2 DBN1 DCBLD2 DCDC1 DCK DCST1 DCST2 DDIT4 DERA DHRS7 DIRAS2 DISP3 DLG2 DLG4 DLGAP5 DMAC1 DMRT3 DNA2 DNAAF2 DNAJC13 DNAJC22 DNAJC5G DOCK5 DOK3 DOK6 DPRX DSCC1 DSN1 DSTYK DTWD1 DUSP8 DUX4 DVL2 DYNC1I2 DYNLT1 EAF2 EBF1 EDC3 EDDM3A EDDM3B EDF1 EEF1A2 EEF1AKMT3 EEIG2 EFCAB5 EFNA4 EFR3A EI24 EIF2AK3 EIF3K EIF4G3 EIF5 EIF5A ELAVL2 ELOVL2 ELP5 ENTPD6 EPC2 EPHA4 EPHA5 EPHB4 ERBIN ERCC6L2 ERMP1 ERN1 ESCO1 ESPN ETFA EVI5L EXOC5 EXOSC5 EYS FAM135B FAM174B FAM227B FAM3A FANK1 FAP FARSA FASTKD2 FBRS FBXO22 FBXW4 FCHO2 FER FGF3 FGF7 FGFR1 FIBCD1 FITM2 FLAD1 FLCN FNDC7 FOXA1 FOXF1 FOXI3 FRG2C FRMD3 FRMPD4 FRS3 FTSJ3 FUBP1 FUT9 G6PD GABARAP GABRB3 GADD45GIP1 GALK2 GALM GALNT11 GALNT16 GALNT17 GALNT5 GATA6 GBA2 GCC2 GCFC2 GCNT3 GCSAML GDF3 GEMIN5 GGPS1 GHDC GJD2 GLCCI1 GLIPR2 GLRX2 GMEB1 GNA14 GNE GNG4 GNG7 GNRH2 GON7 GOSR1 GPATCH1 GPC3 GPM6A GPR155 GPR180 GPR39 GPRC5A GPS2 GREB1 GRIA1 GSDME GSG1L GSTCD GTF2A2 GTF2B GTF3A GTPBP8 GUCY2C GZMA HAUS6 HBA1 HBA2 HBB HBD HBG1 HBM HBQ1 HBZ HCRT HCRTR2 HDDC3 HECW2 HELZ HERC5 HERC6 HES2 HLCS HMGA2 HNRNPLL HNRNPUL1 HORMAD2 HOXA3 HOXA4 HOXA5 HOXA6 HOXA7 HOXB13 HPDL HPSE2 HS3ST3B1 HS3ST4 HS6ST2 HSD17B8 HSPD1 HSPE1 HYDIN IBSP ICAM2 IDO1 IDO2 IFIH1 IFITM2 IFITM5 IFNAR1 IFNK IGBP1 IGFBP4 IGFBP7 IKBKG IL12RB1 IL17RC IL19 IL1RAP IL1RAPL2 IL21 IL23R IL33 INHA INO80 INPP5B INPP5K INSR INTS12 IPO4 IQCB1 IQCH IQGAP1 ITGB1 JAK1 JAK2 JAZF1 JMJD4 JPH2 JTB JUN KANSL1 KAT2B KAT6A KCNC2 KCNE4 KCNF1 KCNH4 KCNH7 KCNIP4 KCNJ11 KCNQ3 KCNQ4 KCTD18 KCTD5 KDM5A KEL KIAA0586 KIAA0825 KIF13B KITLG KLB KLHL3 KMT5B KNDC1 KPNA1 KRT222 KRTAP10-1 KRTAP10-2 KRTAP10-3 KRTAP10-4 KRTAP10-5 KRTAP10-6 KRTAP10-7 KRTAP10-8 KRTAP5-1 KRTAP5-2 KSR2 KXD1 LAMA1 LARGE1 LDLRAD4 LENEP LGALSL LHB LHFPL2 LIAS LIMCH1 LIX1L LMNB1 LNP1 LRFN4 LRIG3 LRP2BP LRR1 LRRC2 LRRC27 LRRC47 LRRC8B LRRIQ3 LSG1 LUC7L LURAP1L LY9 LYPD5 LYSET LYSMD1 M6PR MAEL MAFA MAGOHB MAK16 MAMDC4 MANEAL MAP1A MAP2K5 MAP3K1 MAP4 MAP4K5 MAP6D1 MAST2 MBD5 MCPH1 MDGA2 MDH1B MDK MDP1 MED18 MED21 MED26 MEPE METAP1 METRNL METTL1 METTL15 METTL4 MGA MGAT2 MGAT3 MICU2 MINPP1 MIPEP MKKS MLLT10 MMACHC MMADHC MMP2 MOAP1 MOB1B MOB4 MOCS2 MPLKIP MRAP2 MRM2 MROH2B MRPL11 MRPL19 MRPL44 MRPL57 MRPS26 MRPS31 MS4A13 MS4A4A MSANTD3 MSH4 MSL2 MSMP MTF1 MTF2 MTFMT MTIF3 MUTYH MYBL1 MYCL MYEOV MYH10 MYH13 MYO1C MYO6 MYO7B MYPN MZF1 N4BP2 NAAA NAALADL1 NALF1 NAPA NBPF10 NCR3LG1 NDC80 NDRG1 NDUFA5 NDUFB1 NEDD8 NEFH NEFL NELL1 NELL2 NEMF NEO1 NEXN NFKBIZ NFX1 NIPAL3 NKX2-6 NKX3-1 NLGN1 NLRP13 NLRP4 NLRP6 NNMT NODAL NOS1AP NOTCH1 NPAS4 NPFFR2 NPR3 NPSR1 NR1I2 NR3C1 NR4A2 NRDC NRG3 NRG4 NSD1 NSMCE2 NSUN2 NSUN4 NT5M NTNG1 NUDT1 NUDT15 NUP210L NXPE3 NYAP2 OBSL1 OC90 OGDH OGFR OPRK1 OR10H1 OR10H5 OR1J4 OR2G2 OR2G3 OR52K1 OR52N1 OR52N2 OR5B21 ORC4 OSER1 OTOR PAIP1 PAK1IP1 PALD1 PAPOLG PARL PASD1 PCBD2 PCGF5 PCMTD2 PCNX2 PDE10A PDE2A PDE3A PDE7B PDGFRA PDGFRB PDLIM5 PDLIM7 PDZD9 PER1 PEX5L PGA5 PGD PGGHG PHACTR1 PHACTR4 PHC1 PHF21B PHF23 PHLDA1 PHPT1 PI4KA PIAS2 PIEZO2 PIGC PIGU PIK3C2A PIK3C2G PIM3 PIP5K1A PIP5K1B PJA2 PKIA PKIG PLA2G2D PLA2G2F PLCB1 PLCB2 PLD6 PLEK PLEKHA1 PLEKHF1 PLEKHF2 PLEKHG7 PLN PNLIPRP2 PODNL1 POF1B POFUT3 POGZ POLE2 POLE3 POLH POLR2I PON3 POTEC POU2AF3 POU5F1B PPEF1 PPEF2 PPM1E PPP1R3B PPP6R1 PRAC1 PRAC2 PRAG1 PRAME PRDX1 PRDX3 PREB PRELID3B PREX2 PRICKLE4 PRPF38B PRPF40A PRPF8 PRPSAP1 PRR12 PRR14 PRR30 PRRG2 PRRT3 PRSS12 PRSS21 PRSS22 PRSS27 PRX PSD2 PSMA8 PSMB4 PSMB7 PSMC5 PSMG2 PSTK PTCD2 PTPN12 PTPRA PTPRN2 PTPRT PTRH2 PUM1 PYHIN1 QDPR QRFP QTGAL RAB13 RABEP2 RABL2A RABL6 RAD21 RAD23A RAD51C RANBP2 RARRES1 RASA3 RASL11A RASSF2 RBBP4 RBBP5 RBM12B RBM8A RBPJ RBPMS2 RCE1 RCN1 RDH16 REC8 RELB REX1BD RFLNA RGMA RGP1 RGS7 RHOBTB3 RHPN2 RILP RIMBP3B RIMBP3C RING1 RIPOR2 RIPPLY3 RMDN2 RMP64 RNASE1 RNF121 RNF19A RPL12 RPL21 RPL26L1 RPL36AL RPL9 RPP25 RPP38 RPRD2 RPS27 RPS6KA5 RRAGA RRAGD RRP15 RRP1B RSAD1 RSF1 RTBDN RTN1 RTN3 RTP3 RUFY3 RUNX1T1 RUSC2 RXRB SAC3D1 SACK1D SAMTOR SAP130 SAXO1 SBNO1 SCAMP1 SCAND1 SCARF1 SCGB1A1 SCGB1D2 SCGB2A1 SCIMP SCN10A SCN2A SCNM1 SDCCAG8 SDF2 SEC11C SEMA3E SEMA6C SENP6 SERAC1 SERPINE2 SERTAD1 SERTAD3 SEZ6 SF3A3 SFXN2 SGO2 SGSM1 SHANK2 SHISA6 SHISA9 SHROOM4 SIGLEC14 SIGLEC5 SIM1 SIPA1L1 SKA3 SKAP2 SKIDA1 SLA SLC10A7 SLC12A2 SLC12A7 SLC16A10 SLC16A3 SLC16A6 SLC22A1 SLC22A2 SLC25A15 SLC2A2 SLC2A8 SLC30A1 SLC30A3 SLC34A3 SLC35E4 SLC35F5 SLC39A1 SLC39A7 SLC3A2 SLC44A5 SLC5A5 SLC6A15 SLC6A16 SLF2 SLFN12L SLFN13 SMAGP SMARCA1 SMARCD2 SMARCD3 SMARCE1 SMG7 SMIM7 SMPD3 SNAP47 SNRPB2 SNRPD1 SNRPN SNX15 SNX16 SNX8 SOD1 SOFU1 SORCS3 SOX3 SPAG1 SPATA31G1 SPATA6 SPG21 SPINDOC SPMIP9 SPR SPTBN1 SQLE SRD5A1 SRFBP1 SRGN SRSF1 SRSF7 SRSF8 ST6GALNAC3 ST6GALNAC5 ST8SIA2 STAMBP STARD9 STAT5B STK25 STPG1 STRN3 STT3A STX5 STYK1 SUMO4 SUPT6H SVEP1 SVOP SYCE2 SYCP2L SYNC SYNJ2BP TAB1 TACR1 TAF2 TAFA2 TAFA3 TAFA5 TANGO2 TARBP1 TARS2 TBC1D31 TBC1D4 TBCB TBCE TBCK TBK1 TBPL1 TBPL2 TCF23 TCN2 TEN1 TENT4B TENT5A TEP1 TESK2 TEX14 TEX44 TFDP1 TFG TGDS TGIF1 TGM3 TGM6 THRB THSD7A TIFA TIGAR TIMM9 TIPE2 TLCD5 TLE1 TLN1 TLR3 TM2D1 TM7SF3 TM9SF1 TMED2 TMEFF1 TMEM107 TMEM130 TMEM132D TMEM14C TMEM163 TMEM178A TMEM183A TMEM198 TMEM229B TMEM44 TMEM59L TMEM67 TMEM86B TMOD4 TMT1A TMUB2 TNFAIP8 TNFRSF10A TOE1 TOMM20L TOMM6 TP53BP1 TP53INP1 TPD52 TPM2 TPO TPX2 TRAPPC9 TREML2 TRIM22 TRIM37 TRIM5 TRIM54 TRMT2B TRPC1 TRPV5 TRRAP TSFM TSGA10 TSLIG3B TSNAX TSPAN12 TSSK4 TTI2 TUBB4B TUBD1 TUBGCP3 TUSC3 TVP23A TXNDC15 TXNDC16 UBA52 UBE2E3 UBE2G2 UBE2J1 UBE2L3 UBE2R2 UBN1 UBR7 UBTF UBXN2A UFSP2 UGCG UGP2 UIMC1 UPF1 UQCRC2 USP34 USP6 USP9X UTF1 UTP3 VAMP2 VAMP4 VAT1L VCAN VENTX VIM VMP1 VOPP1 VPS13C VPS41 VPS72 VWA8 VWC2L VWF WARS2 WASHC5 WDFY1 WDR19 WDR31 WDR62 WDR72 WDR74 WFS1 WRN XKR4 XPO5 XPO7 XPOT YBX1 YEATS2 YRDC YTHDC2 YWHAH ZBED11 ZBED4 ZBTB39 ZBTB7B ZC3H12D ZC3H3 ZC3H4 ZC3H7A ZEB1 ZFTA ZG16B ZMAT4 ZNF143 ZNF148 ZNF251 ZNF280A ZNF346 ZNF365 ZNF385D ZNF397 ZNF441 ZNF541 ZNF572 ZNF594 ZNF608 ZNF619 ZNF620 ZNF621 ZNF654 ZNF79 ZNF81 ZNFX1 ZSCAN30
Column: supp_gks389_nar-00712-v-2012-File012.xls-TP63_TP53_gene_annotation-Unnamed_9
Caption: Supplementary Data

Genes (1735): AAK1 AARS2 ABCA12 ABCA13 ABCA3 ABCB11 ABCB6 ABCB9 ABCC1 ABLIM2 ABTB3 ACAD11 ACAP1 ACBD4 ACHE ACOT7 ACP2 ACSF3 ACSL3 ACTA2 ACTB ACTBL2 ACTG2 ACTL7A ACTL7B ACTN1 ACTN4 ACY3 ACYP2 ADAM19 ADAM8 ADAMTS17 ADCY2 ADCY8 ADCY9 ADD1 ADGRB2 ADGRD2 ADGRG7 ADGRL2 ADIPOR1 ADORA2B ADRB1 AEBP2 AEN AFAP1L1 AFAP1L2 AFG3L2 AGAP1 AGO2 AGPS AHCY AHDC1 AHNAK AIG1 AKAP10 AKAP13 AKAP6 AKIRIN2 AKT2 ALCAM ALDH1A3 ALDH3A1 ALDH3B2 ALPK2 AMBRA1 AMIGO2 AMN1 AMOTL2 ANK1 ANK3 ANKH ANKHD1 ANKHD1-EIF4EBP3 ANKK1 ANKRA2 ANKRD11 ANKRD18A ANKRD2 ANKRD40CL ANKS6 ANKZF1 ANO1 ANO2 APAF1 APBB2 APBB3 APOBEC3G APOBEC3H APP APTX ARCN1 ARFGAP1 ARHGAP15 ARHGAP17 ARHGAP22 ARHGAP23 ARHGAP26 ARHGAP30 ARHGEF1 ARHGEF19 ARHGEF28 ARHGEF3 ARID3A ARID3B ARL2BP ARL3 ARL8B ARMC2 ARMH3 ARMS2 ARNT2 ARPP19 ARSK ARVCF ASAP1 ASB16 ASB3 ASH1L ASIC2 ASPH ASTN2 ASXL3 ATF3 ATG16L2 ATG4A ATG9A ATN1 ATOSA ATP10B ATP2A2 ATP2B2 ATP2B4 ATP5F1A ATP5IF1 ATRIP ATXN1 AUTS2 AXL B3GALT6 B3GAT3 B3GNT8 B4GALT6 BABAM2 BAK1 BASP1 BAX BAZ1A BBC3 BBS9 BCAS3 BCAS4 BCKDHA BCL10 BCL2L1 BCL2L14 BEND6 BEST1 BEST4 BFSP1 BHLHE40 BICD1 BICRA BIRC7 BLOC1S2 BMAL1 BMP1 BMP7 BMPER BNC2 BORCS5 BRAT1 BRMS1 BTBD16 BTBD19 BTBD9 BTG2 BTG3 BTG4 C11orf68 C12orf57 C19orf47 C1QTNF12 C1S C1orf105 C2CD3 C2orf78 C2orf81 C3orf52 C6orf58 CAB39 CABLES1 CACNA1E CALD1 CALN1 CAMK2B CAMK2G CAMK4 CAPN2 CAPZA1 CARD11 CARD19 CARMIL1 CARS1 CASC3 CASQ2 CATIP CAVIN1 CBARP CBFA2T2 CCBE1 CCDC138 CCDC148 CCDC158 CCDC196 CCDC3 CCDC40 CCDC47 CCDC51 CCDC57 CCDC85B CCDC9 CCK CCL23 CCL28 CCM2 CCN1 CCN4 CCNG1 CCNK CCR7 CCS CCSER1 CD109 CD163L1 CD200 CD248 CD300LG CD70 CD79A CDC20B CDC25C CDC42BPA CDC42BPB CDC42BPG CDC42EP3 CDC42SE2 CDC50A CDC7 CDH13 CDH16 CDH8 CDHR4 CDIN1 CDK1 CDK2AP1 CDK3 CDKAL1 CDKN1A CDS2 CEBPB CELA3B CELSR1 CEND1 CENPU CEP104 CEP250 CEP41 CEP68 CEP78 CERS5 CERS6 CES2 CFAP141 CFAP144 CFAP20DC CFAP299 CFAP57 CFAP58 CFDP1 CGB1 CGB2 CGREF1 CHAC2 CHD9 CHI3L2 CHIC2 CHN2 CHRM4 CHST6 CIAO2B CIC CIMAP3 CITED4 CLASP1 CLDN1 CLDN19 CLDN4 CLEC2A CLIC6 CLK3 CLK4 CLMN CLSTN2 CLUL1 CMBL CMIP CMTM7 CNBD2 CNKSR3 CNR2 CNTN1 CNTN5 CNTNAP2 COBL COBLL1 COG2 COL11A1 COL13A1 COL22A1 COL23A1 COL25A1 COL27A1 COL28A1 COL2A1 COL4A6 COL6A3 COL9A3 COMMD1 COMT COQ4 CORT COX6A1 COX6B2 CPA1 CPA2 CPA4 CPA5 CPEB2 CPN1 CPNE1 CPVL CR1L CRACR2B CRAMP1 CREG1 CRIM1 CRIPT CROCC CRPPA CSF2 CSMD1 CSMD3 CSNK1A1 CSPG4 CSRP1 CST9 CST9L CSTF3 CTBP2 CTBS CTNNA3 CTPS1 CTSW CUEDC1 CUX1 CUX2 CWF19L1 CYC1 CYGB CYP2S1 CYP3A4 CYP3A7 CYP4F11 CYP4F2 CYP4F3 CYP4F8 CYRIA DAB1 DCAF12 DCAF17 DCAKD DCP1A DCP1B DCPS DCTN2 DCUN1D3 DDAH1 DDB1 DDB2 DDIT3 DDX10 DDX11 DDX41 DDX42 DDX56 DEAF1 DENND2C DENND2D DENND4A DENND5A DENND5B DENND6B DEPDC7 DERL3 DGCR6 DGKH DGKZ DGUOK DHDH DHRS1 DHRS2 DHRS3 DHX35 DHX37 DIAPH1 DIS3L2 DLC1 DLEU7 DLG5 DMAC2 DMRTC2 DMXL1 DNAAF9 DNAI4 DNAJA1 DNAJB2 DNAJC15 DNAJC5B DNER DNM3 DOCK2 DOCK4 DOP1A DPEP2 DPEP3 DPP8 DRAM1 DRAP1 DRC5 DRD2 DSE DSG3 DST DUS2 DUSP11 DUSP6 DUSP7 DYNLL1 DYNLT4 DYRK1A DYRK3 E2F7 EBNA1BP2 ECH1 ECM1 EDA2R EDEM1 EDN2 EEA1 EFEMP1 EFNA5 EGFL7 EGFLAM EHD1 EHF EIF3L EIF4E EIF4EBP3 EIF6 ELAPOR1 ELFN2 ELK3 ELL ELP1 EMC3 EME1 EML2 EML3 EMX1 ENC1 ENDOD1 ENO2 ENOPH1 ENOSF1 ENPP2 EPB41L2 EPGN EPHA2 EPHB2 EPS8 EPS8L2 EPSTI1 ERBB2 ERBB4 ERC1 ERCC1 EREG ERF ESF1 ESR1 ESRP1 ESYT2 ETV6 EVC EVPL EXOC2 EXOC3 EXOC6B EXOSC4 EXT1 EXTL3 EYA1 EYA2 F2R FA2H FAAP20 FADS1 FADS2 FADS6 FAF1 FAHD1 FAM107B FAM13C FAM162A FAM169A FAM186A FAM193B FAM20B FAM222B FANCC FARP2 FAS FASN FAT1 FAT3 FBLN2 FBXL13 FBXL14 FBXL18 FBXL19 FBXO15 FBXW12 FBXW7 FCAMR FCHSD2 FDX2 FDXR FEM1B FEN1 FER1L6 FGD3 FGF1 FGFR2 FGGY FHIT FHL2 FHL3 FHOD3 FIBP FIZ1 FKBP1A FNDC1 FNTB FOSB FOSL1 FOSL2 FOXK2 FOXN3 FOXP1 FRMD4A FRMD5 FRMD6 FRMD8 FRMPD2 FRY FRYL FSCN1 FSD2 FST FSTL4 FTH1 FTL FUBP3 FUCA1 FXYD1 FXYD3 FXYD7 GAA GABRG3 GADD45A GAL3ST4 GALNT2 GALNTL6 GAN GANAB GAREM1 GARIN5B GARNL3 GAS2 GAS6 GAS7 GASK1B GATC GBE1 GCOM1 GCSAM GDF15 GDF5 GDNF GGT6 GHR GIPC2 GLB1L GLG1 GLI3 GMDS GML GMNN GNA12 GNA13 GNA15 GNAI1 GNAL GNAT3 GNG12 GNPTAB GOLGB1 GPAA1 GPC1 GPC2 GPC6 GPHN GPR107 GPR150 GPR176 GPR87 GPX1 GRAMD1B GRB7 GRIK4 GRIN2C GRIP2 GRK5 GRPEL2 GSDMA GSE1 GSK3B GSN GSR GYS1 H3-3A HAAO HAGH HAO2 HAPSTR1 HAUS7 HDAC11 HDAC7 HECW1 HEPHL1 HEXIM1 HEXIM2 HGFAC HHAT HIGD1A HIKESHI HIP1 HIVEP3 HMG20A HMMR HNRNPDL HOATZ HPCA HPS4 HR HRCT1 HROB HSD17B3 HSF2BP HSPA12A HSPA4 HSPG2 HTT ICAM1 ICAM4 ICAM5 IER5 IFNGR1 IFNLR1 IFT74 IGDCC4 IGF1R IGF2BP2 IGFBP5 IGFL1 IGFL2 IGFL3 IHO1 IKBIP IKZF3 IL11 IL1B IL20 IL21R IL22RA1 IL22RA2 IL24 INPP4A INSIG2 INSYN2B INTS7 IP6K1 IP6K2 IPCEF1 IQCE IQGAP2 IQSEC2 IRAG2 IRF2 IRF2BP2 IRF2BPL IRS2 ISG20 ISM1 ISYNA1 ITGA1 ITGA10 ITGA2 ITGA6 ITGAM ITPA ITPRID1 IZUMO1R JADE3 JAG1 JMJD6 JUNB KALRN KATNIP KAZN KBTBD6 KCMF1 KCNH5 KCNH8 KCNIP1 KCNJ12 KCNJ18 KCNK18 KCNK2 KCNMA1 KCNN3 KCNN4 KCNQ5 KCNU1 KCTD1 KCTD11 KCTD16 KDM4C KDM5C KDM6A KDM7A KDSR KIAA1217 KIAA1671 KIF21A KIF2A KIF5C KIFC2 KIRREL3 KISS1R KLF12 KLF13 KLHDC9 KLHL12 KLHL25 KLHL29 KLK2 KLK4 KLLN KLRF2 KMT2C KMT5C KPRP KRT16 KRT17 KRT72 KRT73 KRT74 KRT80 KRT83 KRT85 KRTAP10-12 KYNU LACTB LAMA2 LAMA3 LAMTOR4 LAPTM5 LASP1 LATS2 LAX1 LBX1 LCA5 LCAT LCE1C LCE1D LCE1E LCE1F LEP LGALS4 LGALS7 LGALS7B LGI3 LGI4 LGR6 LGTN LIF LIMA1 LIMK2 LIN28A LIN7A LINGO2 LIPT2 LITAF LMNA LOXHD1 LPCAT3 LPXN LRATD1 LRATD2 LRMDA LRP1 LRRC1 LRRC19 LRRC23 LRRC25 LRRC28 LRRC49 LRRC59 LSM3 LSP1 LTAP1 LTBP1 LTBP4 LTBR LURAP1 LYPD4 LYST MACF1 MACROD2 MAD1L1 MAGI2 MAN1C1 MANBA MAP2 MAP2K2 MAP3K20 MAP3K9 MAP4K4 MAP7 MAPK10 MAPK4 MAPK6 MAPK8 MAPK8IP3 MAPKBP1 MARF1 MAST3 MAST4 MATN1 MAVS MAX MBD6 MBL2 MBP MBTD1 MCC MCHR1 MCM4 MDM2 MDM4 ME2 MECOM MECR MED12L MED4 MEGF11 MEIOB MEP1A MERTK METTL27 METTL8 MEX3B MFSD2A MGARP MGRN1 MICAL2 MICALL1 MIEN1 MIER1 MINK1 MIX23 MKLN1 MKNK2 MLIP MOB1A MOB2 MOB3A MOB3B MORN4 MOSMO MOV10 MPP2 MPRIP MRAS MRC2 MRPL13 MRPL27 MRPL36 MRPL51 MRPS23 MRTFA MSGN1 MSI2 MSMB MTA2 MTBP MTCL2 MTHFD1L MTHFD2 MTHFD2L MTMR10 MTMR3 MTRFR MTSS1 MTSS2 MTURN MXRA7 MYBBP1A MYL2 MYO16 MYO1A MYO1D MYO1E MYO1G MYO3B MYO5A MYOM3 MYRIP NAB2 NACC2 NAP1L4 NAPG NARF NAV2 NAV3 NBPF1 NCAPD2 NCEH1 NCK2 NCKAP5 NCKIPSD NCOA2 NCOA3 NCOA4 NCOR2 NDE1 NDRG2 NDST1 NDUFAF5 NDUFAF8 NDUFS6 NEBL NECTIN1 NECTIN4 NEDD4 NEGR1 NEK10 NEK7 NEK8 NELFB NEMP1 NEURL1B NEURL4 NEUROD2 NF1 NF2 NFATC3 NFYC NGF NHLH2 NHS NINJ1 NKAIN4 NKX1-2 NKX2-2 NLE1 NME1 NME1-NME2 NME2 NMI NMT1 NMT2 NOD1 NOP14 NOSIP NOTCH2 NOTCH3 NPAS3 NPC1L1 NPHP1 NPM2 NRARP NRBP2 NRG1 NRP2 NRXN3 NSFL1C NT5C1B NTM NTPCR NTRK2 NUDCD2 NUPR1 NWD1 NXN NXNL1 NXNL2 OAT OLA1 OMG OPLAH OPRM1 OR1L8 OR1N1 OR1N2 OR2AG1 OR52K2 OR5K1 OR6A2 ORAI3 OSBPL3 OSBPL9 OSM OTULIN OXSR1 P2RY12 P2RY13 P2RY2 P2RY6 P3H1 P3H2 PADI4 PAK6 PALLD PANK2 PANX1 PARD3 PARD3B PARD6B PARD6G PARN PARP10 PARP12 PARP16 PATJ PATZ1 PAX5 PAX8 PC PCARE PCBP3 PCDH7 PCMTD1 PCNA PCNP PCNX1 PCSK2 PDE4C PDE4D PDGFA PDGFC PDSS2 PDXK PEDS1 PEDS1-UBE2V1 PEMT PER2 PEX11B PGC PGF PGPEP1 PHF12 PHF14 PHF20 PHLDA3 PHLDB1 PI4K2A PIDD1 PIGR PIK3C2B PIK3IP1 PITPNM2 PIWIL2 PKD2L1 PKN2 PLA1A PLA2G15 PLAAT1 PLAAT2 PLAAT3 PLAAT4 PLAU PLB1 PLCD3 PLCG2 PLD1 PLD5 PLEC PLEKHG1 PLEKHG3 PLEKHM3 PLK2 PLK3 PLLP PLPP4 PLS1 PLSCR5 PLXDC1 PLXNA1 PLXNA2 PLXNA4 PLXNB1 PLXNB2 PMAIP1 PNKD PNPLA2 POMGNT1 POPDC2 POU2AF1 POU2F3 POU3F1 PPARGC1B PPDPF PPFIBP1 PPIP5K1 PPL PPM1D PPM1J PPP1R14C PPP1R1B PPP1R3C PPP2R3A PPP3CA PPP4R1 PPP4R3A PRC1 PRCD PRDM1 PRDX2 PRIM2 PRIMPOL PRKAG2 PRKAR1B PRKCE PRKCH PRKDC PRKN PRMT3 PRODH PRPH PRR11 PRR5 PRR5-ARHGAP8 PRXL2A PSAT1 PSG5 PSG6 PSMD3 PSTPIP2 PTBP3 PTCH2 PTEN PTK2 PTK6 PTP4A1 PTPN1 PTPN13 PTPN14 PTPN6 PTPRD PTPRF PTPRH PTPRM PTPRN PTPRO PTPRU PUF60 PUS10 PXDN PXYLP1 PYGL QRICH2 QTMAN R3HDM4 RAB10 RAB1A RAB34 RAB3A RAB42 RABGGTA RAD51B RAMP1 RANGAP1 RAP2B RAPGEF1 RAPGEF3 RAPGEFL1 RASAL2 RASL11B RB1CC1 RBFOX3 RBM12 RBM14 RBM19 RBM4 RBM43 RBM47 RBMS1 RBMS3 RBPJL RCBTB1 RCC2 RCCD1 RCL1 RDH14 RECK RECQL5 REEP4 REV3L RFC3 RFX3 RFX7 RGS12 RGS20 RGS6 RGS8 RHCG RHEX RHOA RHOBTB2 RHOC RHOH RIC1 RIC3 RILPL1 RIMS2 RIN1 RNASE13 RNASE7 RNASE8 RNASEH2A RND3 RNF17 RNF182 RNF185 RNF216 ROBO1 ROM1 ROR2 RORA RPL23 RPL23A RPLP2 RPS19 RPS27L RPS8 RPTN RPTOR RRAD RRAS2 RRBP1 RRM2 RRM2B RSBN1L RTKN RTN4RL1 RTP1 RUNX1 RUNX2 RUNX3 RUVBL1 RUVBL2 RXRA RXYLT1 RYR3 S100A2 S100A3 S100A4 S100A5 S100A6 S1PR4 SACK1B SACK1C SACS SAE1 SAMD12 SAP30BP SBF2 SCHIP1 SCIN SCMH1 SCN2B SCN3B SCN4B SCNN1A SCOC SCRIB SCRT2 SDC4 SDF4 SDHAF3 SDK1 SDK2 SEC14L1 SEC61A1 SELENOM SEMA3C SEMA5A SEMA5B SEMA6A SERPINA6 SERPINB5 SERPINE1 SESN1 SESN2 SETBP1 SETD1A SETD3 SFMBT2 SFSWAP SFTPC SGCB SGF29 SGMS1 SH2D4B SH3TC2 SHARPIN SHCBP1L SHQ1 SHROOM3 SIAH2 SIK1 SIKE1 SIRPA SIRPB2 SKA2 SKI SLC12A4 SLC12A9 SLC18A2 SLC25A13 SLC25A21 SLC25A22 SLC25A45 SLC26A7 SLC27A1 SLC27A2 SLC27A4 SLC2A1 SLC2A12 SLC2A13 SLC30A6 SLC35A4 SLC35D4 SLC35E3 SLC38A10 SLC38A2 SLC39A14 SLC41A3 SLC43A2 SLC44A1 SLC48A1 SLC49A4 SLC4A11 SLC4A1AP SLC5A1 SLC6A6 SLC75A1 SLC7A6 SLC7A6OS SLC9A3 SLC9A8 SLC9A9 SLFNL1 SLIT1 SMAD3 SMAD5 SMARCB1 SMIM19 SMO SMOC1 SMTN SMTNL2 SMU1 SMYD3 SNAP29 SNX29 SNX33 SNX7 SORBS1 SORCS2 SORL1 SOX30 SOX7 SP110 SP140 SP3 SPAG16 SPAG4 SPAG9 SPATA1 SPATA18 SPATS2 SPCS2 SPDYE5 SPEN SPOCK3 SRA1 SRC SREBF2 SREK1IP1 SRGAP1 SRGAP2B SRMS SRRD SRRT SRSF3 SRSF9 SRXN1 SSBP4 SSC4D SSH1 ST6GAL1 ST6GALNAC2 ST8SIA1 STAG3 STARD10 STARD3 STARD4 STAT6 STAU2 STC2 STEAP3 STK11 STK17A STK24 STK32B STOM STON2 STPG3 STXBP3 SUGCT SULF2 SULT1C4 SUSD1 SUSD4 SUSD6 SVIL SYN3 SYNE1 SYNE2 SYNJ2 SYS1 SYT8 SYTL3 TAB2 TAC3 TAF12 TANC2 TARS3 TBC1D22A TBC1D22B TBC1D8 TBX10 TBX18 TBX2 TCEA1 TCEA3 TCERG1L TCF12 TCF7L2 TCFL5 TCP11L1 TENM4 TENT4A TEPSIN TES TEX10 TEX9 TFAP2A TFAP2D TFIP11 TG TGFA TGFBI TGFBR3 TGM1 TGS1 THBS1 THBS2 THNSL2 THOC3 THSD1 THSD4 THSD7B THUMPD2 TIGD3 TIMM21 TINAG TIPE1 TIPE3 TIRAP TJP1 TJP2 TKT TLCD1 TLL1 TMA7 TMC1 TMC7 TMCC2 TMCC3 TMEM106C TMEM117 TMEM150B TMEM170A TMEM181 TMEM217 TMEM221 TMEM230 TMEM250 TMEM253 TMEM260 TMEM267 TMEM270 TMEM54 TMEM68 TMEM80 TMEM87B TMEM95 TMOD3 TMPRSS7 TNFRSF10B TNFRSF10C TNFRSF10D TNFRSF18 TNFRSF1B TNFRSF4 TNFSF8 TNIP3 TNNI1 TNNI2 TNRC18 TNS3 TNS4 TOGARAM2 TOM1L2 TONSL TOP6BL TOR4A TOX TOX2 TP73 TPK1 TPM3 TPPP2 TPRG1 TRAF4 TRAM1 TRANK1 TRAPPC14 TRERF1 TREX2 TRIAP1 TRIM32 TRIM38 TRIM55 TRIM9 TRIML2 TRIP6 TRIT1 TRMT61B TRNAU1AP TRPC6 TRPM1 TRPV4 TRUB2 TSKU TSNARE1 TSPAN1 TSPAN11 TSPAN14 TSPAN33 TSPAN9 TSPEAR TTC12 TTC23 TTC28 TTLL10 TTR TUBA1C TUBA4B TUBB6 TULP4 TUT1 TUT4 TXN2 TYMS UAP1 UBALD1 UBAP2 UBAP2L UBASH3B UBC UBE2D2 UBE2J2 UBE2Q2 UBE4B UBN2 UBR5 UBTD1 UCK2 UFSP1 UHMK1 ULK2 UNC45A UNC45B UNC5B UQCC1 USP10 USP4 USP49 UST UTP11 UTP15 UTRN VAC14 VANGL2 VAPA VAV2 VAV3 VDR VEZF1 VGLL3 VPS13D VPS28 VPS36 VTI1A VWA2 VWC2 VWCE WARS1 WBP1L WDFY2 WDFY4 WDR25 WDR43 WDR47 WDR54 WDR5B WDR64 WEE1 WIPF2 WNK1 WNT5B WNT7A WNT9A WWC1 WWP1 XDH XPC XRRA1 XXYLT1 XYLT2 YAP1 YBX3 ZAN ZBTB38 ZBTB43 ZC3H7B ZC3H8 ZCCHC10 ZCCHC2 ZDHHC14 ZFAND2B ZFHX3 ZFP92 ZFTRAF1 ZGLP1 ZHX2 ZMAT3 ZMIZ1 ZMIZ2 ZMYND8 ZNF205 ZNF211 ZNF219 ZNF233 ZNF235 ZNF236 ZNF250 ZNF337 ZNF33B ZNF367 ZNF436 ZNF440 ZNF473 ZNF488 ZNF491 ZNF506 ZNF524 ZNF561 ZNF579 ZNF596 ZNF618 ZNF697 ZNF784 ZNRF3 ZP3 ZSCAN10 ZSCAN4 ZSWIM4 ZSWIM7
Column: supp_gks389_nar-00712-v-2012-File012.xls-TP63_TP53_gene_annotation-Unnamed_11
Caption: Supplementary Data

Genes (1347): AAMP ABHD14A ABHD14B ABHD15 ABHD6 ACACA ACAD11 ACAP1 ACBD4 ACHE ACP2 ACSBG1 ACTA2 ACTG2 ACTMAP ADAP2 ADCY4 ADD1 ADH1A ADIRF ADISSP AGAP9 AGBL4 AGBL5 AGRP AHRR AIF1 AIFM1 AIFM2 AIFM3 AIP AK4 AKNAD1 AKT1 AMMECR1L AMN1 ANKHD1 ANKHD1-EIF4EBP3 ANKMY2 ANKRD13B ANKRD13D ANKRD18A ANKRD22 ANKRD33B ANKRD34A ANKRD35 ANKRD39 ANKRD40CL ANKS6 ANKZF1 ANO9 ANXA8 AP1M2 AP2B1 AP3D1 AP3S2 APBB3 APC2 APOBEC3G APTX ARFGAP1 ARFGEF3 ARHGAP32 ARHGDIG ARHGEF1 ARHGEF17 ARHGEF18 ARHGEF35 ARHGEF37 ARHGEF4 ARL14EP ARMC6 ARMH3 ARMS2 ARNT ARSK ASB18 ASB3 ASTL ATG13 ATG2A ATG2B ATG9A ATM ATOSA ATP5F1A ATP5F1D ATP5MF ATP5MGL ATP6V0C ATPAF1 ATRIP ATXN7L1 AUNIP AURKA AUTS2 B3GALT6 B3GAT3 B4GALNT4 B9D2 BABAM1 BACC1 BANF1 BCAS3 BCL2L13 BEND6 BEST1 BEST4 BICRAL BIRC7 BLTP3A BNIPL BORCS5 BPI BRD9 BRMS1 BRSK1 BTBD19 BTN2A1 BTN3A1 BUB1B BUD31 C10orf120 C10orf62 C11orf68 C11orf71 C11orf86 C12orf42 C12orf57 C12orf71 C14orf132 C14orf93 C17orf100 C17orf107 C19orf38 C19orf47 C1orf105 C1orf21 C1orf50 C1orf56 C20orf96 C22orf31 C2orf42 C2orf76 C2orf78 C2orf81 C4B C4orf51 C6orf132 C6orf163 C8orf74 CABCOCO1 CABLES2 CABP2 CACNA1F CAGE1 CASC3 CASKIN2 CASP2 CASP3 CASQ1 CASTOR1 CASTOR2 CATIP CATSPER1 CATSPERQ CATSPERT CATSPERZ CBX1 CBY3 CC2D1B CCDC102A CCDC12 CCDC134 CCDC138 CCDC14 CCDC146 CCDC148 CCDC157 CCDC158 CCDC17 CCDC18 CCDC196 CCDC28A CCDC28B CCDC32 CCDC34 CCDC40 CCDC47 CCDC51 CCDC54 CCDC57 CCDC62 CCDC63 CCDC73 CCDC74A CCDC81 CCDC85C CCDC88B CCDC9 CCDC9B CCL14 CCL15 CCNL2 CCR10 CCS CCSER1 CCT6A CD248 CD68 CD79A CD79B CDC20B CDH16 CDHR1 CDHR2 CDHR3 CDHR4 CDK1 CDK17 CDK18 CDK2AP2 CDK3 CDRT15L2 CDS2 CDT1 CELA3A CELF3 CEMP1 CENATAC CEND1 CENPB CENPT CEP128 CEP41 CEP44 CEP85 CFAP141 CFAP144 CFAP161 CFAP184 CFAP20DC CFAP210 CFAP251 CFAP299 CFAP300 CFAP418 CFAP54 CFAP57 CFAP58 CFAP74 CFAP92 CFAP97D1 CGAS CGB1 CGB2 CGB7 CGB8 CGREF1 CHAC2 CHAF1A CHCHD5 CHCHD6 CHLSN CHTF8 CHTOP CHURC1 CIB2 CIMAP1C CIMAP3 CIMIP6 CIT CKLF CLBA1 CLCN7 CLK4 CLMB CLUL1 CMTM1 CMTM5 CNBD2 CNR2 CNTNAP1 CNTNAP2 COA8 COASY COBLL1 COIL COL9A3 COMMD9 COPE CORO6 COX19 COX6A1 COX6A2 COX8A COXFA4L2 CPNE8 CPNE9 CRACDL CRACR2B CRAMP1 CRCT1 CRIP2 CRIP3 CSDC2 CSH1 CSMD1 CSTPP1 CTNNA2 CTNNA3 CTSW CTXN1 CUEDC1 CUTC CWF19L1 CXCR2 CYB561A3 CYB5D1 CYB5R1 CYC1 CYGB CYP2D7 CYP2S1 CYP3A5 CYP4F11 CYP4F8 CYRIB CYSTM1 CZIB DAW1 DCTN2 DCXR DDB1 DDI2 DDX31 DDX56 DEAF1 DEDD DENND11 DENND2A DENND2C DENND2D DENND3 DENND6B DEPDC7 DESI1 DHDH DHRS1 DHRS13 DHX16 DHX33 DIDO1 DLEU7 DMAC2 DMPK DMRTC2 DMXL1 DNAAF1 DNAAF19 DNAAF3 DNAAF4 DNAAF9 DNAH2 DNAH3 DNAI4 DNAI7 DNAJB1 DNAJC7 DOCK6 DPEP2 DPF2 DPM3 DPY30 DRC10 DRC2 DRC5 DUOX2 DUOXA2 DUS1L DUS2 DUSP3 DYNLL1 DYNLT4 ECH1 EDEM2 EEIG1 EFCAB9 EFCC1 EFTUD2 EHBP1L1 EID2B EIF1AD EIF2B4 EIF4A1 EIF4EBP3 ELANE ELK4 ELP1 EMD EMG1 EML3 ENO2 ENOSF1 ENTPD8 EPHX2 EPS8L2 EPSTI1 ERBB2 ERICH1 ERICH4 ERICH6 ESPNL ESS2 ESYT1 EVX2 EXOC3L2 EXOC3L4 EXOSC1 EXOSC8 F12 FAAP20 FABP7 FADS2 FADS6 FAM107B FAM111A FAM13C FAM168A FAM169A FAM174C FAM178B FAM181A FAM184A FAM184B FAM185A FAM186A FAM193B FAM217A FAM219A FAM221B FAM222A FAM222B FAM25C FAM25G FAM81A FAM89A FAM89B FAN1 FASTKD4 FBP1 FBRSL1 FBXL13 FBXL16 FBXL19 FBXL6 FBXO17 FBXW12 FCF1 FCHSD1 FCMR FDX2 FEN1 FERRY3 FGF11 FGF17 FHAD1 FHIP1A FHIP2B FHL3 FIBP FIS1 FKBP10 FKBP1B FKRP FLVCR2 FLYWCH2 FMO5 FNDC11 FNDC8 FOXA3 FOXH1 FOXRED2 FPR1 FREY1 FSD2 FSTL3 FTSJ1 FXR2 FXYD1 FXYD7 G0S2 GABPB2 GAL3ST3 GALNTL6 GALT GAMT GANAB GAREM1 GARIN4 GARIN5B GASK1B GBGT1 GCN1 GDF5 GDPGP1 GEMIN4 GET3 GFOD1 GGA1 GJB4 GLB1L GLT8D1 GLYCTK GMCL2 GNL1 GOLPH3L GPAA1 GPATCH3 GPC2 GPHRB GPR137 GRAMD2B GRIN2C GSAP GSC2 GSTZ1 GTF2H2C GTF2H2C_2 GTF3C2 GUCA2B GUCD1 H2BC9 H3-3A H3C7 H4C8 HAGH HAPSTR1 HAUS7 HCAR1 HCAR2 HCAR3 HDGFL2 HELZ2 HIGD1A HINT2 HMCES HMMR HNRNPDL HOATZ HOGA1 HOOK2 HOXC5 HOXC6 HOXD12 HOXD13 HOXD8 HOXD9 HP1BP3 HPS1 HPS4 HR HRH3 HROB HSBP1L1 HSD11B1L HSD17B1 HSF5 HSPB9 HTR1D HUS1B ICAM1 ICMT IER5 IFFO2 IFIT2 IFT43 IGSF8 IHO1 IKBIP IL11 IL11RA IL25 IL3 IL36B IL36RN INAVA ING5 INKA1 INKA2 INPP5J INS INS-IGF2 INSYN2B INTS15 IP6K1 IQCE IQCN IQGAP2 IRGQ ISG15 ISG20 ISOC2 ITGA2B ITGA5 ITGB3BP ITPRID1 IZUMO1 IZUMO4 JMJD6 JMJD7 JMJD8 KALRN KANK2 KAT2A KATNIP KAZN KCNA7 KCNIP1 KCNJ18 KCNJ9 KCNK4 KCNK6 KCNN4 KCNS1 KCTD10 KCTD11 KDM2A KDM8 KEAP1 KHDC1 KIAA0753 KIAA1328 KIAA1586 KIAA1614 KIAA1671 KIAA1958 KICS2 KIF12 KIF17 KIF18B KIF1C KIFC2 KISS1R KLC4 KLHDC8A KLHDC9 KLK6 KLRF2 KPNA6 KRABD3 KRCC1 KRI1 KRT13 KRT19 KRT33B KRT71 KRT73 KRT77 KRT9 KYAT1 LACTB LAMTOR1 LAMTOR4 LCE1A LCE1D LCE2A LCE4A LCOR LDAH LEFTY2 LEKR1 LETM1 LIME1 LIN28A LIN9 LMNTD2 LPCAT2 LRATD1 LRBA LRG1 LRMDA LRRC15 LRRC23 LRRC25 LRRC34 LRRC36 LRRC45 LRRC59 LRRC73 LRRC75B LRRC8E LRTM3 LRWD1 LSM1 LSM14B LSMEM2 LTAP1 LTB4R2 LTBR LURAP1 LYNX1 LYPD4 LYRM9 MAB21L3 MACROD2 MAFK MAGIX MAP3K11 MAP7D2 MAPK15 MAPK8IP1 MAPKAPK3 MARVELD1 MASP1 MAST3 MAVS MB21D2 MBTD1 MCC MCM4 MCRIP1 MCTS2 MCU MDC1 MED12L MED22 MEDAG METAP1D METTL21C METTL22 METTL25 MICAL1 MIEF2 MIEN1 MIF MIGA2 MINDY2 MIOX MIPOL1 MISP MIX23 MLC1 MLH1 MLH3 MLIP MLLT11 MLX MMP1 MN1 MOB2 MOG MORN4 MOSMO MPP4 MPRIP MPV17L MRM3 MRPL20 MRPL28 MRPL36 MRPL43 MRPL52 MT1M MT2A MTA1 MTBP MTCL1 MTCL2 MTM1 MTURN MYBPHL MYH6 MYL12A MYOM3 MYPOP N4BP2L2 NAA20 NCBP3 NCS1 NDRG2 NDRG3 NDUFB10 NDUFC2 NEIL1 NEK4 NEK8 NELFB NEMP1 NEURL4 NEUROD2 NFATC4 NHLRC4 NHSL2 NHSL3 NIT1 NKIRAS2 NLE1 NLGN2 NME1 NME2 NMI NMRAL1 NMT1 NOP14 NOP16 NOP9 NOX5 NPM2 NPR2 NRN1L NSD3 NSMCE4A NSMF NT5C3B NT5DC1 NUDCD2 NUDCD3 NUDT14 NUTF2 NUTM2A NXNL2 NYAP1 NYNRIN OAF OARD1 OAS1 OCEL1 OGFOD3 OPLAH OPRD1 OR1L8 OR1N1 OR2AG1 OST4 OTUD5 OTULIN OXT P2RX1 P2RY11 P2RY12 P2RY13 P3H1 PABPN1L PAFAH1B3 PALM2AKAP2 PAM16 PAQR4 PARP10 PARP3 PARP6 PBDC1 PBRM1 PBXIP1 PCBP2 PCDHGA1 PCDHGA10 PCDHGA11 PCDHGA12 PCDHGA2 PCDHGA3 PCDHGA4 PCDHGA5 PCDHGA6 PCDHGA7 PCDHGA8 PCDHGA9 PCDHGB1 PCDHGB2 PCDHGB3 PCDHGB4 PCDHGB5 PCDHGB6 PCDHGB7 PCDHGC3 PCDHGC4 PCGF3 PCNX3 PDE6D PDE6H PDXP PDZD4 PEDS1 PEX11B PEX16 PEX39 PGAP6 PGBD2 PGBDF PGC PGPEP1L PHAX PHF12 PHF13 PHF20 PHGR1 PHLDB1 PHLDB3 PHOSPHO2 PHYHD1 PIGG PIGQ PIN4 PINX1 PKD2L1 PKHD1L1 PKMYT1 PLA2G15 PLA2G4B PLAAT2 PLAUR PLCD1 PLCD3 PLEC PLEKHA6 PLEKHO2 PLIN5 PLOD3 PLPPR1 PLSCR5 PML PNKD PNMA8A PNPLA2 POC1A POLR1C POLR2A POLR2J POLR2J3 POLR3G POLR3GL POM121 POMZP3 PPAN PPAN-P2RY11 PPIP5K1 PPM1G PPM1J PPP1R14B PPP1R27 PPP1R3G PPRC1 PQBP1 PRADC1 PRDM11 PRDX2 PRKRIP1 PRM1 PRM2 PROSER2 PRPSAP2 PRR11 PRR14L PRR19 PRR21 PRR22 PRR5 PRR5-ARHGAP8 PRRC2B PRSS50 PRSS54 PRTN3 PRUNE1 PSG1 PSG11 PSG4 PSG6 PSMA7 PSMB10 PSMG3 PTCH2 PTX4 PUDP PUS10 PWP2 PWWP2A PWWP2B PXMP2 PYDC1 PYGO2 PYM1 R3HDM2 R3HDM4 RAB11FIP5 RAB15 RAB26 RAB29 RAB34 RAB3IL1 RAB5C RABGAP1L RAC3 RADX RASGRP2 RASIP1 RB1 RBFOX1 RBKS RBM12 RBM4 RBPJL RCCD1 RCSD1 RDH11 RDH14 RECQL5 REN RER1 RETREG3 RGS14 RHBDL1 RHOA RHOT2 RIBC2 RIIAD1 RMC1 RNASE11 RNASE13 RNASE8 RNASEH2A RNASEK RNASEL RNF151 RNF215 ROM1 RPAIN RPL10 RPL23A RPL39 RPL7A RPL8 RPLP2 RPRD1A RPS2 RPS6 RPS7 RPS8 RRAD RRM2 RRP9 RSPH10B RSPH10B2 RTL10 RTL5 RUVBL2 S100A1 S100A13 S100A3 S100A4 S100A5 S1PR2 SACK1B SACK1C SACK1F SACK1G SAMD12 SAMD14 SAMD3 SAMD5 SAR1A SARM1 SAXO4 SAXO5 SCAMP5 SCN2B SCN4A SCO2 SDF4 SELENOM SELENOV SEMA3G SENP3 SEPHS2 SERPINF2 SETD1B SETD3 SETD4 SF1 SF3B2 SF3B6 SFTPC SGCA SGCB SGF29 SHARPIN SHC1 SHCBP1L SHISAL2B SHKBP1 SHLD1 SHLD2 SHQ1 SIGIRR SKOR1 SLC12A9 SLC22A17 SLC25A22 SLC25A29 SLC25A34 SLC25A39 SLC25A44 SLC25A47 SLC26A1 SLC26A2 SLC27A1 SLC29A2 SLC4A1AP SLC50A1 SLC52A2 SLC7A6OS SLC7A7 SLX9 SMPD2 SMPDL3B SMTNL2 SNRNP70 SNRPD3 SNTA1 SNX17 SNX29 SOCS1 SOWAHC SOX10 SP140 SPACA6 SPACA9 SPAG8 SPATA1 SPATA33 SPCS1 SPCS2 SPDYC SPDYE1 SPDYE2 SPDYE2B SPDYE5 SPEM1 SPEM2 SPIDR SPIRE2 SPMAP1 SPMIP6 SPTB SRCIN1 SRGAP2 SRGAP2B SRMS SRP68 SRRM3 SRRM5 SRRT SRSF3 SRSF4 SRSF9 SSBP4 SSC4D SSUH2 STAB1 STAG3 STARD10 STARD3 STK16 STKLD1 STMN1 STOX2 STPG3 STRC SUFU SUGP2 SUN2 SUPT20H SURF1 SWI5 SYMPK SYN2 SYNGR1 SYP SYS1 SYT7 SYVN1 SZRD1 TAB2 TAB3 TAF12 TAF15 TAF1C TAS1R1 TBC1D1 TBC1D24 TBL3 TBX10 TCP11L1 TEAD2 TEDC1 TEDC2 TENT4A TEX13B TEX19 TEX26 TEX9 TGFB1I1 TGM1 THAP3 THAP7 TIMM17A TIMM17B TIMM44 TIPE1 TIPE3 TIRAP TK1 TLCD1 TLDC2 TM4SF19 TM7SF2 TM9SF3 TMA7 TMC8 TMEM102 TMEM140 TMEM150B TMEM221 TMEM230 TMEM231 TMEM250 TMEM259 TMEM272 TMEM39A TMEM42 TMEM79 TMEM82 TMEM88 TMEM89 TMEM91 TMF1 TMIE TNFRSF18 TNIP3 TNNI2 TNXB TOP6BL TPPP2 TRAIP TRAPPC14 TRAPPC2L TRAPPC6A TRIM43B TRIM72 TRIR TRMT61A TRMT61B TSEN54 TSPO2 TSTD1 TTC39C TUBA4A TUBA4B TUBB TUBGCP2 TULP1 TYMP U2AF2 UBA7 UBALD1 UBALD2 UBAP2 UBAP2L UBE2D1 UBE2J2 UBFD1 UBN2 UBR5 UBTD1 UBXN11 UFSP1 UGT1A10 UGT1A5 UGT1A6 UGT1A7 UGT1A8 UGT1A9 UHRF1 UNC5CL UPK3BL1 UQCC5 UQCR10 UQCRC1 USB1 USF1 USHBP1 VARS2 VCF1 VMAC VPS28 VWA1 VWA3B WDR24 WDR25 WDR37 WDR41 WDR45B WDR47 WDR54 WDR59 WDR5B WDR64 WDR90 WDR91 WFDC12 WHR1 WLS WNT6 WRAP73 WWC3 XPNPEP3 YARS1 YIF1B YTHDC1 YY1AP1 ZBED8 ZBED8L ZBTB4 ZC3H10 ZC3H7B ZCCHC4 ZFP41 ZGLP1 ZGPAT ZKSCAN5 ZNF155 ZNF222 ZNF324B ZNF34 ZNF408 ZNF414 ZNF487 ZNF491 ZNF579 ZNF580 ZNF589 ZNF76 ZNF775 ZNF784 ZNF790 ZNF816 ZNHIT1 ZWILCH
Column: supp_gks389_nar-00712-v-2012-File014.xlsx-genes-Elements
Caption: Supplementary Data

Paper: PMC3424553 (part 2 of 4)
